Source: Rummagene, which extracts columns of genes from supplementary tables. Genes are given as human symbols even where the study used another organism, and not in the table's order.

Genes (589): HECW1, SPTBN1, SFPQ, NUCLEOLIN, CALM2, CBLL1, MPP1, ARAP1, MTA1, MPZL1, HSPD1, CDC42EP1, EDC4, SON, VPS50, PCNP, CNOT2, MECP2, PGAM1, DHX16, LIN54, RAD18, HSPH1, ACSL1, FGD5, SUN2, HNRNPA2B1, SUPT5H, GATAD2B, GSTCD, PBDC1, CCAR2, CLASP1, GPS1, GALK2, MEF2D, HMGCS1, FAF1, PTGES3, DENND4A, RER1, KDM3B, ATG2B, TMPO, CUL1, ACOX2, ATG16L2, CASP8AP2, TAF6L, CTTN, L3MBTL3, MCM7, SLC25A32, TNIK, FAT4, PHF6, ARID1B, ACIN1, USP47, STMN1, ALDOA, SRGAP1, EPS15, SRRT, PRPSAP2, CIRBP, COPS3, UBR5, CHAMP1, BCKDHA, BCLAF1, PPFIA1, TLE3, VASP, TSLIG2, CMTR1, KHSRP, ERBIN, MAGED2, HSPB1, VPS13C, HP1BP3, OTUD4, LEO1, OTUD5, MYO1E, ADSL, EIF4G1, SAFB2, AHCTF1, HSP90AB1, RBM14, NUP98, DEPDC5, AHSA1, DSN1, LEMD3, SH3BP1, GMIP, DENND4C, EEF1D, ERCC5, HNRNPH1, RLBP1, PARD3, RREB1, MYCBP2, R3HDM1, PPP4R1, VCPIP1, MOB1A, PRKAR2A, EIF5B, ZC3H11A, WAPL, STAG2, PRDM10, MAD1L1, KIF13B, GATAD2A, MAP9, BUD13, SRRM1, DLG1, TUBA1A, GTF2F1, MCM2, U2SURP, TOP2A, PSTPIP1, THOC2, ATRIP, FXR1, MACROH2A1, ABI1, SAMD10, RABEP2, CALU, TPR, KCNAB1, KCNAB2, EGLN1, PSMB9, RAI14, USP39, MRS2, NELFB, UIMC1, NAA30, ABCC5, PRRC2C, ENAH, CCNK, CRTC2, RPL24, C16orf54, EMD, EPRS1, WDR44, PPP1R12C, UBAP2L, ATF7IP, NUMA1, LMNB2, SPTBN4, BMP2K, CDK17, CREB3L3, MAP7D1, UBXN4, IPO5, SEC16A, GOLGB1, RBMX2, GPSM1, SAP30BP, USP34, PRKCE, PPP6R1, PRORP, LRWD1, TERF2, CTNND1, IRS4, VIM, AGAP2, ARFGAP2, MAP4, TJP2, LARP7, ATRN, METAP2, ADNP, CNOT3, RIF1, HNRNPA3, PRDX4, RAD50, MATR3, BRAF, NLRP12, NUP188, QSER1, CHTOP, MYH10, MPHOSPH8, SMARCE1, STK10, MAP1B, BET1L, RBL1, PNN, LARP1, KIF5B, LMBRD2, SUV39H1, ZEB2, NASP, CDCA7, UBXN7, GTF2I, KIF3C, ARHGEF2, PRCC, NUP93, EIF3CL, CDK12, NOL8, PIKFYVE, CORO7, BAG2, CDC73, RB1, DBNL, EIF4ENIF1, PAXBP1, ADAMTS18, USE1, SIN3A, ALS2, OBI1, PRKCSH, PHC3, REST, SF3B1, KBTBD11, MAVS, SRRM2, SCAF4, PABIR2, CTDSPL2, PARD6B, IQGAP3, EPHA2, PLEC, TRAPPC14, HNRNPA0, DNAJC12, CNOT12, SACK1B, NCOA7, TBC1D25, SYDE1, MAP1A, CUX1, N4BP1, FLCN, HUWE1, DNMT1, ETF1, RPL26, SDAD1, FAM169A, RAVER1, NUMB, LUZP1, NCBP3, DCUN1D5, STK26, MVB12B, DIDO1, PELI2, EDC3, TOR1AIP1, ZC3H4, RBM25, PPP4R4, GSPT1, HIRIP3, FNBP4, PPHLN1, MORC3, SLC1A3, CAAP1, ABCE1, FLNA, DST, SNUPN, RPRD2, WNK1, LAS1L, RAD21, POGZ, CAVIN2, PSMD2, STK4, RTF1, THRAP3, KIDINS220, ADAR, ABCF1, NOP2, PDS5B, BET1, C9orf78, APLP1, AHNAK, RPS7, HTATSF1, IRF2BPL, CCDC9, TANC2, FMNL1, MYBL2, NSD2, C1orf226, RANBP3, DOCK7, SMC4, MBNL1, PTPN7, RAP1GAP, TTN, RCSD1, TUBB4B, HS3ST2, SCAF8, CCDC82, TFAP4, EI24, MARK3, ATR, MKI67, GIGYF2, PLCD1, ZNF609, CCT3, RSL1D1, TJP1, VGLL4, WDR33, NCAN, HEATR6, PFKFB3, ZC3H13, BRCA1, OSBP, USO1, SMARCAD1, HNRNPM, DCTN4, MAPT, DDX5, ATXN3, ST6GALNAC3, PRKAG2, SNW1, ACTB, WDR87, MYBBP1A, PDIA6, GPALPP1, ZNF267, ARHGAP17, CDC42EP4, RAB44, EML4, SETD2, CAT, SBNO1, C2CD5, SEC62, ARHGAP35, TRRAP, AP3B1, KIF1B, MED1, MICALL2, SLC16A1, FXR2, MCMBP, SMC3, HNRNPA1, C11orf68, LRRFIP2, CHD9, FAP, ARL2BP, SF3A1, CSNK1G1, EXOSC1, KDR, MCM6, CCDC43, GIT2, CEP170, IFT70A, TOMM22, USP14, KCNMA1, CAMSAP3, ATP1A1, F8, CLIP1, SQSTM1, GOLGA4, DDX41, NCOR2, SF3B2, CSRP3, RASAL3, PRMT6, AGFG1, KIAA0930, NOL9, CERT1, BOP1, HMGB1, SRSF10, WBP11, CHD4, VDAC1, EIF1AD, AIMP1, ROS1, API5, SMCR8, CTPS2, HNRNPC, TCEA1, ALYREF, SUZ12, NEXN, NSMCE1, TSSC4, IWS1, IRF2BP2, KMT2C, NUFIP2, PSMD1, FRA10AC1, COPA, FKBP14, ABCC4, ARHGAP12, USP15, PRKCB, STK25, ATE1, NIPBL, LIG4, RANBP2, PARP1, HMGN5, LYN, TRMT10A, SLK, PSMD4, COX4I1, DKC1, CLSPN, MARCKS, MSH6, ATP7B, FIP1L1, PPP1R7, TRIM28, BCL7C, H1-3, BOD1L1, GPATCH2, TAF2, HOMER3, NES, KCNH1, NUCKS1, ARHGAP45, RAF1, TBCB, G3BP1, SGPP1, EIF4B, COPE, RAB11FIP2, TRAPPC12, HEATR1, BAZ1B, TRAPPC9, PTPN12, TOP2B, COL15A1, USP8, MED24, PLRG1, MAP7D3, LBR, UHRF1, CHERP, UNC45A, N4BP3, MICAL2, CREB1, BIRC6, PRPF38B, ATP2B1, YTHDF1, C1orf174, TPX2, OXSR1, CSNK1D, OGDH, MDC1, ASCC2, SRSF6, HELZ, NARF, IRF2BP1, SP3, ITPRIPL1, CHCHD3, RRM2, ZNF318, NAV1, UNCX, CDK13, GTF3C1, SAMHD1, RRP12, YBX1, TUBB2B, NIFK, ESYT2, MAP3K20, BCL11A, BIN2, REPS1, NOP14, CDK7, UFD1, SMARCA5, TCOF1, ZC3H18, CBL, CHAF1B, ST13, SLC38A1, FASN, IQCB1, MYH9, WDHD1, SGTB, SERBP1, OSBPL11, FKBP15, NR2C1, CENPF, CEP43, PHKA1, H1-5, LMNB1, RBBP5, SNN, ARHGEF7, CDC42BPB, HBS1L, RERE, ENGASE, PDE3B, CDH2, WRAP53, LMNA, SSBP3, ACTR5, LRRFIP1, KMT2A, OSBPL9, MYO1F, DDX21, XRCC5
Column: CAM4-8-729-s014.xlsx-Table_S7-Table_S7_PKD_regualted_phoshoproteins_phosphopeptides_and_phosphosites
Caption: phosphopeptides and 366 phosphoproteins were identified to be PKD2&3 regulated (Figure 3C and Table **S7**)  Click here for additional data file

Genes (1957): MCRIP2, NUP50, RETREG3, BOD1L1, COPE, NOLC1, PRKDC, TPX2, EGLN1, PPIP5K2, GMDS, PPA2, SEC62, KDM3B, RC3H2, NIN, FYTTD1, BPTF, KIF13B, HNRNPM, SPINDOC, SGTA, SIPA1, CPSF6, RIOK1, PARP6, DTL, SLC35H1, RBM27, ATP7B, TGS1, PCBP1, SCN11A, AKAP8L, EXOSC1, TMX4, SIAH3, C9orf40, C16orf54, CKAP4, PAICS, HDAC4, THOC5, CCDC86, SLC29A1, KIDINS220, NUTF2, APPL1, GALK2, KMT2A, TP53BP2, KRI1, MAVS, CDCA7, SF3A3, SRPK1, CCAR2, RIOK2, TCOF1, BAZ1A, TRIM24, NUF2, OTUD5, TUBB3, PPHLN1, DPYSL5, SUPT20H, EIF5, ACTN4, EIF2B4, PRKCI, PCBP2, FAM76B, MPP1, ST6GALNAC3, NACC1, ABI1, SGTB, CAMKK1, FLNA, AGFG1, SNUPN, SYAP1, CRYBG3, TPD52L2, DDX42, PGM2L1, GMIP, UBXN4, ABCF1, LEMD2, PTPN1, MIER1, TASOR, KBTBD11, XRCC6, TFEB, PPP1R12C, MEF2C, SRSF6, PPP2R5A, OTUD4, RADX, KIAA1671, UBE2J1, SYNE2, PPP6R1, AEBP2, FRY, BZW2, C8orf33, CKAP2, NCK1, CEP95, SETX, RALGAPB, OGFRL1, CSRP1, CTTNBP2NL, CENPF, CCNL1, DPYSL2, POLM, VAMP4, FDX1, REPS1, DDX17, DEK, RAD21, NFRKB, NRBP1, WDHD1, MYO18A, CHMP2B, NSUN2, MAT2A, VPS4B, EML4, TRRAP, IPO5, MRPS9, DVL3, WDR75, MVB12A, APEH, RETREG2, ATE1, HOXA5, NACA, GPI, MICALL1, DHX57, CCDC6, CAMK2D, NHERF1, DENND1A, GPSM1, NUCLEOLIN, ITSN2, HDGF, RPRD2, PDE4DIP, SIRT1, FAM177A1, RPS6KA1, CDCA5, CIZ1, CHRAC1, ARFGAP3, BET1L, BRAF, EIF3J, MTOR, CREB3L3, OCIAD1, PTPRF, CNOT3, C2CD4C, EXOSC9, HMOX1, MTDH, LRCH3, WDR20, NRDC, BMS1, MYBBP1A, NCAN, VASP, SAMD10, PIAS1, TFG, MIDEAS, ADNP, KIFBP, OXSR1, NUP153, CAVIN2, FMNL1, BRD9, LY75, NUP98, HLCS, U2SURP, MYH9, GART, PSMD11, RBM14, OSBPL8, HNRNPU, GTF3C1, SUV39H2, HNRNPD, RALGAPA1, PFN1, ARHGAP1, SETMAR, NDE1, PPP1R12A, TBC1D25, ATP13A3, CDK11B, HDAC2, RB1, TRA2B, MFAP1, LYL1, SLC12A6, TOP2B, TTC1, RBM15, METTL3, KMT2C, TRAPPC10, ACTL6A, COPS7A, ARID3B, EMD, PLA2G4A, FBXL20, USP39, SUV39H1, DTNA, MAP2K1, JUNB, SRSF11, PRKCE, TACC3, PAGR1, GAK, RBMX, DDX54, EPHA2, SLIRP, TPI1, ATXN1L, PHKA2, RAPGEF6, HSP90AB1, DIDO1, TRPA1, BCOR, FAM117B, AHSA1, PISD, HCK, SPECC1L, MYBL2, NSFL1C, METAP2, ANKS1A, KDM5A, EIF2AK4, OSBPL11, NCOR2, GYS1, MED1, RPTOR, EIF4G1, GINS2, AATF, SAP130, ATXN2L, MIA3, MAP1A, ENSA, PHKA1, KIFC1, HNRNPDL, CEP170, MED12, AHCTF1, TMC8, SRSF9, KLF3, MTCL1, KDM2A, EIF4EBP1, RBBP7, HIP1R, GRIPAP1, DDX6, APOBR, BCKDHA, USP15, CNOT12, GTF2F1, TMEM164, GPRASP2, RBM8A, DHX8, CAD, CDC42EP3, TBC1D4, EIF4B, UBL7, RABEP2, PDE8A, GATAD2B, SCAF4, FKBP14, CSRP3, DPYSL4, HADH, ATR, CDK13, CLN3, SSH3, FAT4, RBM5, BRWD1, PHC2, IFT70A, PSMB9, PALLD, DOT1L, POLA2, UHRF1, PNN, EIF3H, GATAD2A, UBN2, RPS3, AFF4, TSC22D4, MID1, HMGA1, NCAPH, PPP1R7, NUP62, PHF14, TRMT10C, DBN1, INPP5F, ZC3HC1, POLD1, MGA, PLCD1, RRBP1, RNF213, DDX51, SACK1B, FRMD4A, CNOT4, FERMT2, RECQL, ILRUN, PPID, GPBP1L1, STT3B, MAST2, BABAM1, TRIP11, RER1, LIN54, FNBP1, KLHL12, UBN1, CRACR2A, SON, PCNT, MCM9, HS1BP3, CUX1, MCM4, SGK3, LRPAP1, IFI16, TASOR2, ZEB1, CSTF3, RAI14, UBXN7, HSP90AA1, FAM199X, ERC1, ELMO2, CBFA2T2, PGM2, IRS4, INTS13, XRN2, SCAF11, PUM1, ATRN, DDX55, DYNC1LI1, PNKP, ZMYND8, ALKBH5, IL2RG, UCHL3, PDLIM4, BLTP3A, NUSAP1, FOXJ3, TUBA1A, TERF2, EIF4A3, KDR, KHSRP, MAP3K7, LSM14A, HNRNPUL2, SYMPK, DOCK8, RPL26, SKI, PSMD4, HLA-C, BCLAF1, COPZ1, ATF2, PALM2AKAP2, NFKBIE, NDRG3, H1-4, PANK2, PYCR1, RRP1B, POGZ, RAB11FIP2, PPP6R3, WDTC1, ANGPTL2, HSPD1, LMO7, PPP2R2B, ACTB, XPO1, USP34, RRAGC, GPATCH2, MAD1L1, CSNK1D, PRKAR2A, VDAC2, EIF5B, EIF2A, CIAO1, WDR87, UBAP2L, SYDE1, SRRT, SPECC1, KIF5B, ARRDC1, EPB41, AARSD1, BICD2, HNRNPH3, EHD1, CHD8, KHNYN, MAP3K3, BRCA1, SFSWAP, ACOX2, GIT2, RSL1D1, CAMSAP3, TTLL12, HP1BP3, RBM15B, OSBPL9, SEC22B, CEP43, PAPOLA, GPR50, FAM91A1, PRR12, ZNF609, ZNF24, CKAP5, AHNAK2, KIAA1143, EEF1D, VDAC1, CEP135, TAF3, SCAF1, DIS3, MAP1S, DAXX, SNRNP27, RPA1, ZNF326, DDX10, TTC7A, SBNO1, PRDX4, CEBPZ, PDIA3, NBN, MARCKS, MRPS35, STRN3, CLEC16A, CLINT1, ZC3H4, SLC39A3, DCP1B, PRPSAP2, METTL15, ZBTB4, LUZP1, PTPN7, MAPRE1, FOXP1, COX4I1, PCIF1, PDAP1, DND1, ZEB2, DOK1, PTGES3, STK11, CASP2, ENO1, PPP1R26, MYO1F, MYC, STMN1, ZRANB2, EIF3CL, AP3S1, VIRMA, DHCR7, PHF6, WDR27, AFDN, DYNC1I2, CCDC9, NECTIN2, YBX3, RBBP6, ROS1, LSG1, ATF7, EIF1AD, STK11IP, DNMT1, KIF11, TJP1, COL9A1, CCNB2, HDGFL2, RPS7, EPS15L1, EPRS1, EIF4ENIF1, PURB, WDCP, SERBP1, COPB2, ARNT, IMPDH2, JMY, SEC16A, UFD1, VIM, ZC3H11A, BAD, EIF3A, G3BP1, FAM124A, WBP11, ICE1, PDZD8, MAP9, CHCHD3, ENAH, PTPN2, RYBP, FAM241A, SH2B2, TICRR, HNRNPH1, GAPVD1, PACS1, AP5Z1, LENG1, RPLP2, ATRIP, ATP5F1C, PDHA1, BCL9L, PAG1, TMX1, MACF1, TRIM25, GRP, MAGI1, EBF1, SFPQ, RAD50, CTR9, SETD1A, DDX20, C6orf47, PPIE, YEATS2, IKBKB, STARD3NL, CD2BP2, FAT1, HACD3, SIK2, STX7, CTNND1, TRAPPC12, MON1A, HYPK, SCFD1, CLASP2, MBD3, DIAPH1, CNNM4, PHACTR4, DCLK1, ARHGAP17, SRSF10, HSP90B1, MACROH2A1, OSBP, MEX3C, H1-5, MRPL16, LRRFIP1, BCL7A, SP3, RCN1, DNM1L, TMEM87A, CTDP1, PPP4R2, NUDT12, CCDC88B, EML3, ELF1, HELZ, MYL12B, ELOVL5, MATR3, TFAP4, FIP1L1, BTF3, ACO2, PDS5B, N4BP3, MCRS1, CNN3, VRK1, LIG4, HAUS6, ATP8A1, MAP3K20, SAP30BP, USP37, SSH1, UIMC1, HOMEZ, PPIL1, SIK3, AASDHPPT, GIGYF2, NKTR, HCFC1, TBC1D5, AGAP3, TAGLN2, BUD13, SIN3A, RPS14, NOTCH2, HNRNPF, SMARCE1, EPB41L2, CDC73, SRGAP2, TIMM50, ARL2BP, HSPA8, BCR, HSPH1, DIRAS2, YY1, PEX19, TIPIN, PRKAG2, ASCC2, SAMHD1, LRRC47, PABIR2, FTH1, KATNA1, GEMIN5, MCM3AP, OSBPL3, CASP8AP2, NHSL1, CDCA8, SLK, PAXBP1, ABL2, MPP7, C1orf174, SMARCA4, ZNF653, LHFPL6, TAF12, HDAC5, PKP2, KNL1, ALDOA, UTRN, DNMT3A, COPS3, ZNF318, SNN, USP28, ZC3HAV1, AIMP1, CLNS1A, CDH2, ZNF687, ARMC1, CFTR, LIG1, FXR2, CENPC, LDLRAP1, CRACD, TXLNA, MED15, PSD4, EHMT2, HNRNPLL, CHTF18, NONO, KANK1, AKAP1, CTNNB1, PCNP, CTNNBL1, HOMER3, PJA2, PTK2B, HSPB1, SRPRB, RNF138, AP3B1, TLK1, CPSF7, LUC7L2, RLBP1, ST13, SLC38A1, RING1, TLK2, RAD51AP1, HEXIM2, SAMD1, USP10, LYN, MEF2D, MEF2A, CERT1, DENR, DEF6, TANC2, PPIL4, CDC25C, POLR1G, SORBS1, HS3ST2, HIRIP3, SZRD1, KCNMA1, PPP2R5E, KCTD20, PKM, VPS50, LCP2, SIRT2, UBR5, CLPX, ARHGEF18, APC, CCNY, LRMDA, CRTC3, MAP7, COIL, CLIP1, LRWD1, ADAM17, EXOSC7, TP53, ATG2B, EPN2, NUB1, NCAPD3, NAP1L4, OBSCN, IRAK1, STK4, QSER1, KLC4, RCAN1, RHBDF2, NOL8, MKI67, MYH10, DDX24, RILPL1, CCNK, OXR1, HBS1L, SH3BP2, NMD3, KDM6A, CFAP36, CANX, MARK2, HECTD1, INA, POLR3A, TAF6L, PCOLCE, EHBP1L1, ESF1, GRK5, SSRP1, EEF2K, TOM1L2, RBM12, CTTN, PGAM1, SACK1H, TYRO3, JPT1, PLXDC2, SH3BP5L, FAP, BORCS6, STK25, CAMSAP2, AGK, NUP188, MEIS2, QRICH1, CSNK1G1, OGFR, CALM2, NMT1, ATP2A2, RTF1, KHDRBS1, SUCLG1, NUP210, MAP4, ATF7IP, MSH6, CCDC88A, TMEM131, H1-3, WIPF1, CHD4, EPS15, AFF1, ARRB1, SART3, COG3, CCDC82, MAP3K4, AKIRIN2, CPSF2, L3MBTL3, HMGB2, SCAF8, PRKCB, HNRNPAB, GAB1, GTF3C2, HEATR1, EIF3B, PPP4R4, TRAFD1, FASN, MCM6, POLR3GL, DIP2A, GTF2E2, UNCX, SLC25A32, BSG, CAAP1, MECOM, KPNA3, SLAIN2, PTRHD1, ARHGEF11, CD2AP, LDB1, TFPT, UCK1, USP8, CCAR1, RPS3A, COL15A1, TRAPPC9, CTU2, EPN1, SESN2, SP110, MAP4K3, ADAR, CIRBP, CTBP1, PCM1, LASP1, USP19, VPS13D, TRMT10A, CDK17, TIPRL, DOCK2, EIF2S2, SIPA1L1, NUMA1, H4C1, SF3B2, MAP2, RNF8, FLII, ARHGEF16, KIAA0319L, DUS2, DERL1, EEF1A2, BDP1, TTN, ATG9A, PDE4D, EIF3G, IKZF1, SMC3, MCMBP, NAV1, MED17, AAK1, TUBB4B, RBM25, POLR1A, TSSC4, SUPT5H, HELLS, PXN, TRAM1, HHLA1, TAF2, ERICH1, KDM1A, VGLL4, SLC35A5, PAF1, WDR43, L3MBTL1, ECE1, PPFIA1, TSLIG2, AURKB, NSMCE1, TCP1, PFKFB3, F11R, CCDC43, BAG6, FKBP5, VPS13C, USP14, XRCC4, RIOK3, NAA10, MYRF, SNRNP70, POLD3, RRN3, HMGN5, KCNH1, MBD2, TBCB, PRPF38B, DMXL2, PBXIP1, HNRNPC, EPPK1, PRRC2A, ZBTB21, HEATR5B, MED12L, ZC3H13, TEPSIN, NUP93, TBX3, MAGED2, DNAJC5, GTF2I, WRAP53, PAK4, CTNNA1, PA2G4, ANXA2, SNX12, RBBP8, AKAP12, OCRL, PPP1R35, EPB41L3, PRKAR1A, PI4K2A, NHSL3, TCEA1, LEO1, LMNB2, LNPK, BUB1, DAP, NCOA2, PIMREG, N4BP1, CHAF1A, ZC3H18, PPP1R2, TAOK3, ILF3, LAS1L, KIF1B, RCOR3, SF3A1, BRSK2, CLN6, RPS27, SETD1B, EZH2, LARP1, DGCR8, RBL1, LEMD3, HDLBP, ANAPC1, APBB1, SDE2, TBC1D1, PBDC1, SQSTM1, MICAL3, CIC, PFKL, HIVEP1, IRF2BPL, RABEP1, NASP, DCP1A, MED24, GFPT1, BACC1, OGDH, AKAP13, RTKN, PIN1, STX16, RAD18, MAP2K2, GLE1, LMBRD2, GAB2, FAM169A, TERF2IP, SENP7, FAF1, G6PD, MYO1E, INTS15, ZYX, PPP4R1, NAA30, NUMB, CD151, DNAJA3, ANKLE2, JADE3, DENND4C, CCNYL1, RANBP2, PBRM1, MAP3K2, HTT, BRD4, CHTOP, MICALL2, PSMA3, MCM3, PRKAB2, KLC1, RPS6KA4, STEAP3, EHD4, SMARCA1, ADSL, ARMC10, WASHC2C, SLC71A2, RAB11FIP1, FOXO3, DDX5, SH3BP1, RPS18, FAM171A2, ARID4B, STIM1, COL14A1, ENGASE, ADAMTS18, NR2C1, SRP72, CCDC9B, SNW1, TLE4, ULK1, BLTP3B, KGD4, TTC33, ASMTL, WDR33, HNRNPA1, PARD6B, AKIRIN1, FRA10AC1, SRSF4, CYP7B1, STK10, PSMD3, PRIM1, NOP2, ARAP1, MYSM1, BOP1, TIAM2, STAG1, BCKDK, NOB1, RBMXL1, PHRF1, LCP1, LMNB1, C1QBP, NAA15, AMPD2, GOLGA5, MEPCE, CPD, CXXC1, CALU, TLL1, TIMELESS, FKBP3, PTTG1, IQCB1, CCNL2, CAMK2G, ATRX, SRGAP1, FXR1, NHSL2, CDK2, CHD9, YTHDF1, PRDM10, GPS1, PKP4, PML, CCT3, ABCC4, PKN2, NBEAL2, AGTRAP, TRIP10, TRAPPC8, RIMKLB, PDXDC1, ARHGAP15, DBNL, DOCK7, MAP1B, EBAG9, ANLN, BBX, RREB1, TRMT1L, SUB1, PSMD13, RCOR1, DKC1, HTATSF1, DYNC1H1, CTPS1, NIFK, RRP12, SKAP2, ERBIN, DSN1, THRAP3, RAB11FIP5, SNAPIN, SF3B1, MRPS31, TNRC18, FLCN, PTMA, ARFIP1, NCAPD2, WNK1, CEP112, CLSPN, PRAM1, SNTB1, SLC4A7, ECHS1, PSMD1, PWWP2A, LIX1L, STOML2, REST, CAVIN4, MORC2, PRORP, EAPP, NFATC3, PARP1, BIN2, AHNAK, RERE, IRF2BP1, DLG1, EEF1A1, SSBP3, AP3D1, AKTIP, ITPRIPL1, LRPPRC, CNOT1, AFF2, TOX4, MARCKSL1, PTPN3, CXCR1, GTPBP1, HMGCS1, DHX16, MCM7, UBR7, NAGK, SH3PXD2A, IRAG1, CDKN2AIP, ARHGEF5, CBLL1, USP24, DEPDC5, GTSE1, BMP2K, PPFIA3, XRCC5, DST, RPAP3, RFX8, JMJD1C, RAVER1, IWS1, PDCD4, ALYREF, GRB10, HSPA4, DENND4A, ARFGEF1, PI4KB, PARG, DNAJC2, CDYL, EI24, MPZL1, SMC5, HDAC1, PHF3, BAG1, ABRAXAS1, JPH1, TJAP1, IQGAP1, TRMT6, CREB1, DSG2, TOR1AIP2, HEATR6, CCDC102A, EIF4H, MRS2, PRCC, YRDC, IRF2BP2, SATB2, PTPRC, CETN2, RAB7A, NSMCE2, KANK2, RBPJ, CAMSAP1, MIER3, RUNX3, PDHX, MAP4K4, RALY, ELAC2, MRGBP, ITPR3, ARHGAP45, DTD1, CDC42EP1, TPR, PRPF38A, DUT, KCNAB1, NLRP12, FYB1, HUWE1, NDRG1, RCSD1, PDE3B, PAFAH1B2, SGSH, UTP14A, HMGB1, PDIA6, ABL1, RBM33, BET1, NCKIPSD, PRRC2B, IL16, MARK1, ABCC5, ILF2, NOP56, TNIK, STIP1, TTK, MTA2, TLE3, TOR1AIP1, SETD5, MTA1, TTF2, SH3KBP1, PHF8, MFHAS1, ABCE1, CHAMP1, NOP58, NSRP1, CBX4, CEP170B, KIF23, MAPKAPK2, ALS2, RFFL, TP53I11, MTM1, SMARCA5, TBC1D10B, SSB, SGPP1, MTMR6, PRMT6, ARHGEF6, PBX2, HNRNPA2B1, PABIR1, MORC3, SUZ12, TRA2A, NIBAN1, SLC1A2, BAZ1B, STK39, DYNC1LI2, ACOX1, DCUN1D5, RAB44, ARHGEF1, AXIN1, MPHOSPH9, MAPRE2, PARD3, CWF19L2, SCARF2, CAPG, NOP14, RAD9A, KIAA0930, PPIG, PRP4K, CASC3, TAPBP, UNG, THAP9, OTUD7B, PDPK1, BLOC1S3, HNRNPA0, BCL11A, DIP2B, AKAP8, TMPO, USP1, GSPT1, NFIC, TRIP12, DOCK10, DCAF12, PIKFYVE, ARID3A, LSR, NARF, SAFB2, CAP1, F8, DNTTIP2, NDUFS4, HNRNPA3, RALGAPA2, TUBB2A, CHAF1B, PALM3, NR2C2, AKT3, FBRSL1, RAB8A, SCYL3, UBE2O, MRTFB, HNRNPH2, RBBP5, IK, POLE, COL5A2, DICER1, RANBP3, APIP, PUS1, BAIAP2, WDR70, IQGAP3, PHACTR2, DDX21, SLC25A46, WASHC2A, ERCC5, C2CD5, TAB2, MRPL13, KIAA1217, RILPL2, ACSL1, MRE11, ATPAF1, PLRG1, SPAG9, RSF1, UBA6, MEN1, NIPBL, FUS, LRBA, USO1, GBF1, PUM2, SLC9A1, HADHB, PTPN14, FOXO1, FKBP15, DENND3, BNIP2, ATXN3, PRPF31, PODXL2, OGA, SLC1A3, ACTR8, COPA, UBR4, RNASEH2B, APLP1, C1orf52, KANSL2, LTV1, CEP295, ZC3H15, KIF4A, CGN, ARPP19, GAPDH, ABLIM1, GRK2, TCF20, FANCI, LIG3, THUMPD1, PHAX, KLRG2, GOLGB1, PFAS, DCTN1, ACTA2, PAK2, ARHGEF2, CAPN14, CDC42EP4, DIAPH3, PRKRA, RLF, SUN2, TRIM28, DDB2, BAZ2A, SPTLC3, OSBPL1A, HACD1, ZMYM4, SOS1, L3MBTL2, PRKCQ, ARGLU1, GSTCD, PRDM2, NKAP, OFD1, NCOA3, MSH3, MICAL2, ELMO1, CABIN1, EFTUD2, GPATCH11, ARK2N, PSTPIP1, DCP2, TLE5, VRK3, AKAP9, EIF4A1, LIMA1, MDC1, DOK3, SPTBN1, DPF2, SMARCAD1, EHBP1, DOCK5, SCML2, BUD23, NAF1, NAA35, CBL, CDC37, NAP1L1, ERCC6, CLASP1, ANKRD17, BCCIP, MTFR1L, DNAJC9, CCDC97, RPL24, GLI3, AKAP10, STK26, CDK16, C11orf68, TRAPPC14, NCOR1, SALL1, RABGEF1, PRKCSH, NUFIP2, MTRR, IFT74, RCC1, HSF1, FIGNL1, SIKE1, SLC4A1AP, KTN1, IGSF1, STRIP1, HPS5, MPHOSPH10, RNF113A, NOC2L, DNAJB6, TUBB2B, ADAM9, EEF1B2, SPTBN4, PRRC2C, NEK9, RPL6, TMF1, EIF1, SMG9, MCM2, MDN1, SLTM, KIF14, PPP1R12B, DCTN4, USP20, NEXN, ADD2, TOMM22, HSPA1A, DDI2, SDAD1, CCDC51, TBC1D15, CARMIL1, SCRIB, MBNL1, YTHDF2, CEP350, USP47, HSPA9, WAPL, LPIN2, SENP6, SPTAN1, KIF3C, JUND, BRF2, SPEN, DNAJC1, KLC2, PIP4P1, API5, JUN, KSR1, EIF4EBP2, CAPRIN1, SASS6, CDK7, DHX9, BAG3, LMNA, CDC20, CMTR1, DLGAP5, SRRM2, CDCA7L, LARP6, NOSIP, TATDN2, PLK4, ACD, DDX41, RPS20, NCOA7, RPS23, DHX34, RBM10, USE1, RAB3IP, ATG16L2, NCAPG, MPHOSPH8, RIC8A, YBX1, KRABD2, ZNF267, ESYT2, KPNA2, CCDC50, SNX17, FGD5, ARAF, RBMX2, MAPT, NSF, PIAS2, GFI1, SKA3, HNRNPUL1, EIF2AK1, FANCD2, PLEKHA5, BIRC6, TOP1, DNAJC12, EDC4, DDA1, DCAF8, PUS7, KIF1A, NUCKS1, SAFB, ARID1A, MAP7D3, FAM53C, PELI2, TP53BP1, SLC26A2, ADD1, SRRM1, SMARCA2, LYSMD4, PHC3, PDLIM1, PPP1R9B, MECP2, PPAN, RALBP1, ARHGEF7, BNIP3L, SAP30, C9orf78, DSP, NCBP3, ARHGAP35, MBOAT2, BMI1, PLEKHF1, PPP1R8, CRTC1, SNRPD2, RBSN, LYSMD2, LBR, OBI1, ACIN1, RSRC2, WEE1, NSD2, ELAVL1, NDRG2, PRKAB1, PRKCD, CEBPE, CNOT2, DYNLL1, FAM193A, TRERF1, TRMO, GPN1, ETF1, NXF1, ISY1, RBM17, UBE2M, NOX3, DDX1, CORO7, PLEKHA7, EIF3E, KAT5, EIF4G3, SUGP1, CUL4A, SMCR8, KTI12, GPATCH8, TJP2, CCNA2, FOXK2, ARFGAP2, RPLP0, HNRNPL, TACC1, BAG2, AGAP2, PGK1, LARP7, CBX1, MYCBP2, PAXX, EEF2, BCL7C, CTPS2, RIF1, CDC42BPB, HRH4, R3HDM1, WDR44, CBFB, SEC31A, GLI2, TSC2, HECW1, ATP1A1, PSMD2, PATL1, CHERP, RNF20, PLEC, TLN1, PDE4A, SLC16A1, LRCH2, SYNRG, PITPNM1, VCL, PTPN13, RBM26, NT5C, SNIP1, SETD2, CTIF, EZR, MAP7D1, TBC1D2B, NUP88, CUL1, ARID1B, RTN4, CDK14, TFIP11, GOLGA4, CRTC2, NELFB, MVB12B, MAP3K21, SNRNP200, CDV3, CDC26, PARVA, BICC1, SUPT6H, LRRFIP2, PTPN12, CEP97, POM121, ALDH18A1, CFDP1, C1orf226, IRS2, BRD3, ARHGEF12, ACTR5, FKBP4, GOLGA2, TIGD6, SNAP29, GNL1, KDM5C, INF2, REEP3, SET, TNRC6B, ABCF2, MOB1A, MYB, FNBP4, NOL9, AKAP17A, DDX46, LCOR, ASPSCR1, RRM2, STRN4, REV3L, TOP2A, ATP2B1, STAG2, H1-10, SNRK, GLCCI1, RAD54B, ZNF830, NFATC2IP, SSH2, MYO9B, CCNT1, THOC2, NES, VCPIP1, PDS5A, CAT, DDX39A, ARHGAP12, TACC2, DROSHA, ARFGEF2, KDM4B, RAI1, NPM1, STRN, RNF115, RNF2, GPALPP1, RAP1GAP, RFC1, MAGI3, RASAL3, MRPL45, RAF1, CABLES1, AMOT, CDK12, KCNAB2, TMOD3, CTDSPL2, C2CD2L, WIZ, MPRIP, SMC4, UNC45A, LRRC40, EDC3, FER, GSK3A, CCDC25, FCHO2, ARHGAP5, CDK9, MARK3, SUMO1, IGF2R
Column: CAM4-8-729-s012.xlsx-Table_S5-Table_S5_Comparative_phosphoproteomics_data
Caption: 3621 phosphopeptides matching 4528 phosphosites of 1999 phosphoproteins were identified with P‐value <0.005 (Table **S5**)  Click here for additional data file

Genes (1091): DIAPH3, PTPN3, PI4KB, DCTN1, SAFB, GTF3C1, ANXA2, KLC4, LUC7L2, LBR, CBL, ASCC2, RBM27, JADE3, PGAM1, CNOT4, ATE1, SNRNP27, FOXJ3, EIF4A1, PPIL1, CTNNBL1, UBXN7, TATDN2, POLA2, RBM12, ARAF, MCM4, AKAP13, DDX6, MYO1E, PRKCI, DHX8, C8orf33, ZRANB2, MAP7, MPRIP, DUS2, AKAP9, SRPRB, UBR7, HNRNPU, SBNO1, SNRPD2, TIPRL, CLASP2, CTPS2, CTDSPL2, CPD, XRCC6, BCLAF1, MFAP1, USP28, POLD1, CDC25C, DHX34, RBM5, PDIA3, RNF138, KLC1, KHSRP, FNBP1, TIAM2, AKT3, GTF2F1, UBL7, YBX1, AXIN1, RRAGC, ACTR8, DNAJB6, MKI67, MDN1, CANX, OXSR1, WNK1, PSMD3, SET, MAT2A, CLINT1, HDAC1, CARMIL1, DNMT3A, LMO7, CHAF1A, MYO18A, GRK2, ZNF687, AKTIP, LTV1, NBN, LIMA1, NUF2, FANCI, NCOR1, YTHDF1, TBC1D15, PPP1R8, DPYSL5, RPL26, MACF1, PPP1R7, NCAPD2, SRRM2, ISY1, SIK2, MCM3, HIRIP3, CRTC2, HNRNPA2B1, RABEP1, MSH6, TRAFD1, TRAM1, GATAD2B, EIF3G, KPNA2, G3BP1, RPS18, NSF, SNIP1, TLK2, NUMB, RPAP3, DYNLL1, CNOT2, VAMP4, HLA-C, EIF1, MBD3, USO1, RBM33, PDHA1, SMARCE1, ELAVL1, MID1, HNRNPA1, CAAP1, PDHX, CXXC1, RRN3, HIVEP1, PRDM10, DDX46, CUL1, PRKAB2, CEP170B, EEF2, VRK1, EDC3, CCNA2, ZEB2, KMT2A, ELOVL5, CHERP, PALLD, DIP2B, HSP90B1, SENP6, GIGYF2, SEC31A, CPSF2, UBR4, PFN1, IK, HDLBP, TMF1, SLK, MRPL45, RLF, MYSM1, OCRL, MAP3K3, MARCKS, LMNA, ALKBH5, AHCTF1, ILF2, RBM26, GAPVD1, PHF8, ADAM17, MAP4K3, PRDM2, EIF4B, TNIK, MAP3K7, RADX, RC3H2, GSPT1, GOLGA2, RIF1, HNRNPH2, MCM2, DDX21, PRKCQ, NOC2L, HMOX1, ARHGEF11, HSPA8, BSG, RBMX2, AP3B1, RIC8A, PHKA2, PIMREG, ATP1A1, FLNA, DSG2, KIFC1, YY1, NKTR, CCNT1, DKC1, HSPA4, CCAR2, SCYL3, NRDC, SNW1, ZC3H15, STK39, NCOA3, ANKS1A, GPS1, CDC26, SAP30BP, ACTA2, USP37, FKBP14, DYNC1LI2, JMY, CBFA2T2, BBX, NUCKS1, STX7, LIG1, FAM76B, HBS1L, COPA, HSPB1, RALY, PLRG1, G6PD, PELI2, HNRNPF, MAP3K4, AGK, KHDRBS1, TRRAP, RIOK1, CKAP5, EIF5B, PPFIA1, SLC4A1AP, DLG1, ULK1, PARD6B, NDE1, DHX16, PATL1, CBFB, EIF1AD, CYP7B1, ZC3H13, CCNB2, FXR1, FYTTD1, DYNC1LI1, NSMCE1, ZNF326, GPN1, PLEKHF1, ACTL6A, SCARF2, HMGA1, EPB41L3, THOC5, NASP, MEIS2, ZC3HAV1, PRPF38B, CPSF7, NCK1, EFTUD2, PKN2, CNN3, STK3, DBNL, DNAJC5, DSN1, HNRNPH3, SYMPK, BCL7C, SNRNP70, PPP1R12B, SPTBN1, DGCR8, GEMIN5, PBDC1, CALU, GRB10, N4BP1, CLNS1A, RAP1GAP, RERE, PCM1, RABGEF1, HNRNPL, SUPT5H, CTR9, SUCLG1, LARP7, NOP14, BCR, BET1L, ECE1, PRPSAP2, PAFAH1B2, EIF3A, ERBIN, MORC3, NACC1, LRRFIP1, BAG2, CDK9, CHD4, COPZ1, UBE2O, BMP2K, SEC16A, KIDINS220, ZNF609, CDC20, PABIR2, FOXO3, RPS23, SP3, MRTFB, NCOA2, UIMC1, CUX1, OTUD4, ARFGEF2, MAP1B, CEP97, ZEB1, SORBS1, MSH3, SART3, C9orf78, BAG3, EHMT2, MAGED2, EGLN1, MYO9B, USP1, PHF6, CCNK, H1-4, ZNF24, APBB1, ANLN, CNOT1, HNRNPA3, FXR2, YTHDF2, PPIG, AASDHPPT, AP3D1, ABI1, NCAPH, TRA2A, ATP5F1C, FER, SCML2, SETD1A, RTN4, USP8, PRKAB1, CLN3, GSK3A, SYNE2, PPIE, PPP1R12C, EHD1, EEF2K, POLR1G, EHD4, PPP4R2, EIF3J, SF3A3, RYBP, EPB41, WBP11, SESN2, SF3A1, RNF113A, MVB12A, CIAO1, RCOR3, MTA2, RB1, NAP1L4, PPP1R2, IQCB1, RAD54B, MYC, VCL, CHD8, SALL1, ARFIP1, BNIP3L, KIF11, GLI3, DVL3, HIP1R, MAP2K2, SMC4, UBAP2L, SIPA1, EIF2A, MATR3, GLI2, ITPR3, KPNA3, APC, CCT3, F11R, CEP43, PHACTR4, SLTM, WDR20, ZYX, RETREG3, PCNP, DYNC1I2, LIN54, HTATSF1, PARVA, NUP93, RFC1, SDE2, TJP2, PPP2R5E, RRBP1, KTN1, PDLIM1, PUM1, DST, MARK3, DMXL2, PAG1, PGK1, FAM241A, ABL1, VCPIP1, PIAS1, LSM14A, PTPN12, ABCF2, ZC3H4, HNRNPDL, EPRS1, CLIP1, RPLP0, SSB, ZC3H11A, NCAPG, ANAPC1, RBSN, TBCB, HNRNPM, PAK2, GPI, ZC3HC1, CIC, HSPD1, FASN, BAG1, OGDH, FERMT2, NDRG3, ACO2, RPTOR, TPI1, GAPDH, DPYSL4, NARF, PRPF38A, RAD18, CD2AP, BAIAP2, IFT74, MIDEAS, PRKCSH, LARP6, MAP1A, C1QBP, MED24, TTK, MRE11, MIER1, EEF1A1, PISD, DPYSL2, DDX42, SPEN, PTGES3, DDB2, COPE, USP34, MICAL3, AMOT, VGLL4, BICD2, RIOK3, TCEA1, GPR50, FAM53C, LASP1, WDCP, H4C5, L3MBTL2, ATXN3, LRBA, DHX9, RECQL, DNAJA3, CDK7, AKAP1, BRD4, TOM1L2, DDX17, DYNC1H1, PPP4R1, XRCC4, NUP98, STOML2, SZRD1, DPF2, FOXO1, MAPT, PHC2, MYH9, ARNT, CKAP4, SLC16A1, ARL2BP, DAXX, TIPIN, POLR3A, ARFGAP3, TJP1, WIZ, TOP2B, RABEP2, PFKL, SETD2, CLSPN, ELAC2, MARCKSL1, TMX1, SMARCAD1, DERL1, ARID4B, OSBPL3, PRCC, SSH1, CAMK2D, ATXN2L, CENPF, ACOX1, TMPO, RPRD2, CTNNA1, ACTN4, CLN6, DNAJC2, UTP14A, RCN1, FIP1L1, CASP2, DDX1, KATNA1, PCNT, HDAC4, KIF4A, SATB2, SIN3A, BIRC6, ARID3A, RANBP2, COPS3, PLA2G4A, CTDP1, USP47, DNMT1, NHSL3, LEO1, ARRB1, CD2BP2, MYCBP2, TRIP12, PBXIP1, CAMK2G, CNOT12, HELLS, GPRASP2, PKP4, DTL, SQSTM1, CCDC50, BACC1, EPN2, DSP, R3HDM1, USP24, JPT1, NAV1, FUS, CLPX, PRKCB, HSP90AB1, RBL1, RRP12, LRRFIP2, RBBP8, GAB2, CTBP1, TAOK3, MORC2, DIDO1, STX16, RNF2, SPAG9, HMGB2, CSNK1G1, TACC1, MYL12B, BRAF, RBM14, NUTF2, MYH10, BUD13, HADHB, KDM3B, ADNP, TRIM25, EIF4G3, HOXA5, CASC3, WDR33, OBI1, SH3BP5L, ALDH18A1, HDAC2, GRIPAP1, THOC2, PPID, TXLNA, NUP62, FAM117B, TBC1D4, RPS7, IPO5, MARK2, EIF4ENIF1, ATR, RBBP6, CAPRIN1, DDX20, TACC3, FBRSL1, SAP30, STIP1, RAF1, KANK1, IRF2BP2, CDYL, ABL2, GOLGA4, SPTAN1, TRIM28, EIF2AK1, OSBP, GIT2, TRA2B, ECHS1, RPLP2, CIRBP, RAI14, BUB1, TBX3, TP53BP2, MAP2, PEX19, OTUD5, PARD3, ABLIM1, MTDH, SLC25A46, CTTN, AHNAK, STK4, CLASP1, EIF4G1, STRN3, JUN, NOSIP, HNRNPAB, RPS6KA1, RBM10, KLC2, RAB11FIP2, ENAH, PURB, SMC3, MED1, WDHD1, HMGB1, CCDC97, MRPL16, HNRNPD, STARD3NL, CDC42EP4, VIM, NHERF1, STAG1, GINS2, PRIM1, SSH2, AFF4, TTF2, GRK5, SLC71A2, TAF2, COG3, PKP2, VDAC2, PPP2R5A, RBBP5, PARP1, CDC37, SMARCA1, RBM8A, UBR5, MDC1, AEBP2, CGN, AKIRIN2, EMD, ILF3, C1orf174, SCFD1, ARMC1, PYCR1, RPS27, ATF7IP, PTPN13, PTPN14, KIFBP, RPA1, GATAD2A, GAB1, EPB41L2, NES, PDIA6, SLIRP, COPB2, PRR12, PHAX, PTPN1, REPS1, SGPP1, PLK4, MAGI1, SF3B1, HNRNPUL1, ADSL, SRRM1, POGZ, BRCA1, RPL6, IGF2R, TGS1, EEF1B2, RAB11FIP1, CCNY, IMPDH2, MRPS9, TRMT10A, GYS1, SIRT2, UBE2M, RAD9A, EIF5, HEXIM2, RBM15, RPS20, BTF3, TRIM24, PPP1R12A, ARHGAP12, CAD, MAPKAPK2, LNPK, FTH1, EPS15, NCOA7, LEMD3, EIF2S2, COPS7A, KIF23, CABIN1, AP3S1, NECTIN2, SF3B2, MRPL13, PRKAR2A, SCRIB, NUP153, SNAP29, LRPAP1, JPH1, ANKRD17, OGFR, HUWE1, CERT1, IWS1, WDTC1, CDV3, DCUN1D5, SSRP1, PJA2, RANBP3, HSPH1, PSMD11, NEK9, GTF2I, MAP9, SRGAP2, RAB3IP, EAPP, CSTF3, EIF3E, PSMD4, FKBP3, LCOR, SERBP1, KIF1A, KDM5C, MPZL1, PRORP, PCBP2, GOLGB1, TOX4, APPL1, MTRR, MRPS35, CDC42BPB, PFAS, RTF1, POM121, PSMD2, DENR, IRS4, TRMT6, VRK3, MAP4, CBX1, PRKRA, APIP, HSPA9, CORO7, PXN, CDK2, MRPS31, KAT5, MPP1, ZNF830, ERCC6, TIMM50, RPS6KA4, MAGI3, CTTNBP2NL, GTF2E2, NIN, PAK4, TOP1, CEP350, PDE8A, BRSK2, CTPS1, MTM1, PUM2, CEP170, BZW2, USP10, BCCIP, PIN1, ABCF1, SETMAR, NOP58, GART, NSFL1C, HNRNPC, PTPN2, ARID1A, THRAP3, ADD1, ZMYND8, NXF1, ST13, SON, USP15, MAP3K2, PSMD13, TPR, YBX3, STMN1, GBF1, EDC4, AKAP10, BOP1, FKBP5, MEF2A, NPM1, PLEKHA7, KIF14, PAF1, CSNK1D, TAGLN2, DNM1L, FLCN, SH2B2, MAPRE2, MARK1, FRA10AC1, NUCLEOLIN, RCAN1, NKAP, NOTCH2, TFAP4, RCOR1, LMNB1, DCP2, PNN, WDR44, TTLL12, BRD9, XPO1, TRAPPC10, SEC62, OFD1, AGFG1, SUMO1, CTNNB1, TCF20, BDP1, ARGLU1, HTT, TIMELESS, DICER1, POLD3, SLAIN2, C2CD5, DOCK7, RNF115, TOR1AIP1, IQGAP1, ATRX, EIF4A3, PACS1, GMDS, DIAPH1, RBMX, GAK, TFIP11, EML4, PRPF31, IRAK1, TRIP10, TSC2, NFIC, CHAF1B, SACK1H, HAUS6, AHSA1, TFG, KNL1, NUFIP2, TP53BP1, INA, RBM17, TLK1, RFFL, HSP90AA1, PTGES3L-AARSD1, USP20, NUP50, MEX3C, DCLK1, RPS3A, FCHO2, API5, RAB11FIP5, PRP4K, TACC2, CAMKK1, OSBPL9, CCDC88A, ATRIP, SDAD1, HSPA1B, NOLC1, PBX2, NONO, PRKDC, IKBKB, KRI1, FKBP4, UBE2J1, OSBPL8, SUPT6H, ARHGAP5, OSBPL11, GOLGA5, RREB1, TCOF1, PLEKHA5, BAD, EZR, SH3PXD2A, LRPPRC, PRDX4, RAB8A, BMI1, GPBP1L1, CHCHD3, LRCH2, CABLES1, EEF1A2, NUMA1, PDAP1, PIAS2, SAMHD1, FDX1, BCOR, CCAR1, HDGF, ENO1, MAP4K4, SRPK1, TP53, TOR1AIP2, WEE1, RNF20, NSMCE2, STEAP3, PPHLN1, LDLRAP1, KGD4, TRMT10C, KIF1B, EIF4H, ERC1, UBA6, HECTD1, MIER3, NSUN2, AKAP12, YEATS2, LARP1, AFF1, SAP130, RALBP1, HNRNPA0, MED17, HEATR5B, DBN1, AMPD2, CTNND1, ARK2N, ACIN1, ITSN2, TNRC18, MTA1, UFD1, DTNA, AFDN, BPTF
Column: CAM4-8-729-s016.xlsx-Table_S9-1-Unnamed_1
Caption: networks of PKD2‐regulated phosphoproteins and PKD2&3‐regulated phosphoproteins (Figure 3Ea‐b and Figure S3 and Table **S9**)  Click here for additional data file

Paper: PMC6504119 (part 2 of 3)
